Paper: PMC11014635
Source: Rummagene, which extracts columns of genes from supplementary tables. Genes are given as human symbols even where the study used another organism, and not in the table's order.

Column: media-1.pdf-6-YAG_family; media-2.csv--ref_family; media-2.csv--annot_final; media-2.csv--sseqid; media-4.csv--lastz_annot; and 10 more
Genes (5): VCY RBMY1A1 PRY BPY2 DAZ1

Column: media-5.csv--ref_gene_id
Genes (58): TSPY8 PRY LOC124905619 LOC128966655 RBMY1D LOC124909320 DAZ1 VCY1B LOC124909329 DAZ4 RBMY1F VCY CDY1B RBMY1A1 LOC124909330 HSFY2 CDY2B LOC124909317 RBMY1B LOC128966656 LOC124909318 PRY2 DAZ2 LOC124905616 DAZ3 LOC124909306 LOC124905614 LOC124905627 LOC128966647 BPY2C LOC124905625 LOC124909197 LOC124909293 RBMY1E LOC124909332 LOC128966595 LOC124908988 LOC124905615 LOC124909084 LOC124908979 LOC124908978 CDY2A LOC124909015 BPY2 RBMY1J BPY2B TSPY3 CDY1 LOC124909305 TSPY4 LOC124905618 LOC124905624 LOC128966591 LOC124905620 TSPY9 HSFY1 LOC124905621 TSPY1
